Paper: PMC5984627
Source: Rummagene, which extracts columns of genes from supplementary tables. Genes are given as human symbols even where the study used another organism, and not in the table's order.

Column: 41467_2018_4530_MOESM6_ESM.xlsx-coding_variants-Unnamed_8
Caption: was a paucity of somatic alterations in osteoblastoma, with a median mutation burden of **3**  Supplementary Data 3
Genes (748): ABCA9, ABCC4, ABCF2, ABHD5, ACACA, ACAD8, ACBD6, ACLY, ACOT12, ACOXL, ACR, ACSL1, ACTN1, ACTR6, ADAM18, ADAM19, ADAM2, ADAM29, ADAMTS3, ADAP1, ADCY2, ADGRE3, ADGRL2, ADIPOR2, AFDN, AFF4, AFG2A, AGMO, AGO3, AHCTF1, AHI1, AHSP, AK8, AKAP13, AKAP6, ALDH3A1, ANK3, ANKRD2, ANKRD30A, ANKRD31, ANKRD33B, ANKRD36, ANKRD42, ANKRD55, ANO10, AP1B1, APOO, AQR, ARFGAP3, ARHGAP23, ARHGAP40, ARHGAP6, ARHGEF10, ARHGEF28, ARMC3, ARPP21, ASAP1, ASAP2, ASAP3, ASIC2, ASMTL, ASXL2, ATAD1, ATAD2B, ATG10, ATG4B, ATG4D, ATP8B1, ATP9A, ATRN, ATXN1, AUTS2, B3GLCT, B3GNT2, BANK1, BBS5, BCAP31, BCHE, BCOR, BEAN1, BICD1, BLTP1, BMPR1A, BRAF, BRD1, BRINP3, BSPRY, BTN2A1, C1orf159, CACNA1I, CACNA2D1, CACNG7, CADM3, CADPS2, CALN1, CAMK2D, CAMK4, CAP2, CARD10, CARD19, CASK, CASTOR2, CBFA2T2, CC2D2A, CCDC178, CCDC30, CCDC33, CCDC57, CCDC88B, CCDC88C, CCNB3, CCSER1, CD163, CD1D, CD2AP, CD81, CDC14B, CDH12, CDH18, CDH9, CDHR3, CDK18, CDYL, CEACAM6, CELF2, CEP126, CEP70, CEP85L, CFAP20DC, CFTR, CHCHD6, CHN2, CHRNA5, CLASP1, CLCN3, CLDN14, CLEC17A, CLIP3, CLVS2, CNNM3, CNOT1, CNOT11, CNTN1, CNTN4, CNTN5, CNTNAP2, CNTNAP3B, CNTNAP4, COL13A1, COL22A1, COL5A1, COL6A2, COL6A5, COQ8B, CORO1C, CORO2B, CPE, CPLX1, CPNE4, CPXM2, CRTAP, CSMD1, CSNK1G3, CTDSPL, CTNNA1, CTNNA3, CTNND2, CUL1, CWC15, CYP4B1, CYP4X1, DAAM1, DAB1, DACH1, DACH2, DAD1, DAO, DARS1, DEF6, DEFB110, DEFB114, DEK, DGAT2, DGKB, DHRSX, DIP2C, DLGAP1, DNAAF4, DNAAF5, DNAH1, DNAH12, DNAJC1, DNER, DNM1L, DNM3, DOP1A, DPP10, DPP6, DPY19L1, DPYD, DSCAML1, DTNB, DTNBP1, DTWD2, DVL3, E2F3, EEF1A2, EEFSEC, EFCAB5, EGF, EGFLAM, EHBP1, EHMT1, EIF3A, EIF5AL1, EIPR1, ELAVL2, ELP2, EMC1, ENO2, EP300, EPB41L2, EPHA3, EPHA5, EPHA6, EPHA7, EPS15, EPS8, ERBB4, ERC2, ESRRG, EVI5, EXD3, EXOC2, EXOC4, EZR, FA2H, FAAH2, FAM107A, FAM111B, FAM163A, FAM219B, FAM227B, FAM53B, FANCC, FBRSL1, FBXL13, FBXL17, FBXL20, FBXO24, FBXW12, FCSK, FGF12, FGF13, FHIT, FIGLA, FILIP1L, FKBP5, FMN2, FMNL3, FOXN3, FOXO1, FRAS1, FREM1, FRMD3, FRMPD1, FRMPD4, FRZB, FUT2, FYN, GAB4, GABRA2, GABRB1, GALNT8, GALNTL6, GCC2, GLA, GLIS2, GLIS3, GLP1R, GLT8D2, GMEB1, GNAS, GNAT2, GOLGA6L4, GOLGA8K, GOLM2, GPATCH2, GPC5, GPC6, GPHN, GRAMD4, GRB2, GREB1L, GRID2, GRIK2, GRM5, GRM7, GRM8, GSK3B, GYPB, H2BW1, H2BW2, HAP1, HERPUD2, HIVEP1, HIVEP3, HLA-B, HLA-DQB2, HLCS, HMGB1, HNF1B, HNF4A, HNMT, HOOK3, HS3ST4, HS6ST3, HSD17B6, IER3IP1, IGF1R, IGSF5, IL1RAP, IL1RAPL1, IL1RAPL2, IL2RA, IL6R, IMMP2L, INIP, INO80, INPP4B, INSR, IPO11, IQCH, IQCJ-SCHIP1, IRX4, ISM2, ISYNA1, ITGA4, ITGB7, ITIH4, ITPKA, JAKMIP3, JCAD, JDP2, KANSL1, KATNIP, KCNB2, KCNC1, KCNH7, KCNK13, KCNK9, KCNN2, KCNQ4, KCNT1, KCTD8, KDM2A, KDR, KHDRBS2, KHDRBS3, KIF13A, KIF1A, KIF20A, KIF20B, KIF26B, KIFAP3, KIFC3, KLK13, KMT2C, KPNA5, LARP1B, LARS1, LHX8, LINGO2, LIPA, LMBR1, LMBRD1, LRBA, LRFN5, LRP1B, LRP2, LRRC7, LRRFIP1, LRRIQ1, LRRK2, LSAMP, LSM3, LTV1, MACROD2, MADD, MAGEA4, MAP2K6, MAP3K13, MAP4K3, MAPK10, MAPT, MARK3, MARVELD2, MAST2, MBD5, MCF2L2, MED13, MEF2D, MEIG1, MEN1, METRNL, MIB1, MICU1, MLLT10, MRAP2, MRPS22, MS4A12, MS4A13, MSH3, MSH4, MSR1, MTMR8, MTRES1, MUC12, MVP, MYBPC1, MYLK3, MYLK4, MYO1F, MYO5B, MYO9A, NAA35, NAALADL2, NALCN, NATD1, NBEA, NCAPG2, NCOR1, NCOR2, NDC1, NDUFV1, NELL1, NF2, NFATC1, NFIB, NLGN4X, NLGN4Y, NLK, NMD3, NMT2, NOD1, NOL4L, NPHP4, NR1D2, NRCAM, NRDC, NRG1, NRG3, NRSN1, NRXN1, NRXN3, NSG2, NTM, NTNG1, NTRK3, NUBPL, NUCB2, NUP155, OPHN1, OPRM1, OR4C11, OR4K2, OR4M2, OR6K2, OR6S1, ORC5, OSBP2, P4HA2, PAAF1, PACRG, PACSIN2, PAK3, PAPPA2, PAQR9, PCDH11X, PCDH11Y, PCDH15, PCSK5, PDE11A, PDE1A, PDE3A, PDE4D, PDZD2, PDZK1IP1, PEBP4, PFDN1, PGCKA1, PHACTR1, PHEX, PHF14, PHLPP2, PIKFYVE, PITPNB, PITPNM3, PKD2L1, PKIB, PKMYT1, PLA1A, PLCB1, PLCB4, PLEKHA2, PLEKHM1, PLEKHM2, PLP1, PLXNA4, POLQ, PPA1, PPP1R9A, PPP3CC, PRDM4, PRDM5, PRKAA1, PRKCA, PRKD1, PRKG1, PRKN, PRSS36, PTBP3, PTGFR, PTK2, PTP4A2, PTPN12, PTPN13, PTPN14, PTPN2, PTPN21, PTPRD, PTPRG, PTPRM, PTPRQ, PTPRR, PTPRT, PZP, R3HDM2, RAB20, RALGPS2, RANBP17, RARS2, RAVER1, RBBP8, RBFOX1, RBFOX3, RBM25, RBPJ, RBPMS2, RCAN2, RCN2, RDH10, REV3L, RGS9, RHEX, RHOJ, RIC1, RIMBP2, RIN3, RIT2, RNF128, RNGTT, ROBO2, RPAP2, RPS6KA2, RRP1B, RSRC1, RSRC2, RSU1, RTN3, RUBCNL, RUFY1, RUNX1, RYR3, SAMD11, SAMD4A, SARS2, SASH1, SATB1, SBF2, SBSN, SCAPER, SCN3A, SEC63, SEMA3E, SEMA6D, SENP1, SENP7, SESN1, SFMBT2, SGK1, SGSM1, SH3BP2, SH3BP4, SH3GL2, SH3GL3, SH3RF3, SHC2, SHROOM3, SIGIRR, SIGLECL1, SIX4, SLC13A1, SLC13A2, SLC15A1, SLC17A8, SLC22A23, SLC24A4, SLC25A12, SLC26A7, SLC2A14, SLC44A5, SLC4A7, SLC52A3, SLC9A8, SLC9C1, SLC9C2, SLCO1B1, SLCO3A1, SLIT2, SLX4IP, SMAP1, SMOC2, SMYD3, SMYD4, SNED1, SNW1, SORBS2, SORCS1, SORCS3, SPIDR, SPINK13, SPOCK2, SPRED1, SPTBN4, SSC5D, ST3GAL6, STAT2, STIM1, STK31, STMN4, STON1, STPG2, STRN3, STXBP5L, STYXL1, SUCLA2, SUPT6H, SYN3, SYNJ1, SYNJ2, SYT14, TAB3, TAF1B, TAF4B, TAF5L, TAFA1, TAFA2, TBC1D4, TBCA, TBCK, TBK1, TCF25, TCF7L2, TENM2, TENM3, TENT5D, TEX2, TFCP2L1, TFG, THSD7A, TIMP3, TIPRL, TLK2, TLL1, TLL2, TMEM117, TMEM121, TMEM132D, TMEM178A, TMEM209, TMEM245, TMEM260, TMEM63C, TMSB15A, TNN, TNNT3, TOM1L2, TP53BP2, TPK1, TPO, TPR, TPRG1, TRABD2A, TRAPPC9, TRIM51, TRIM67, TRIP12, TRPM6, TSPAN7, TSPEAR, TTC3, TYW1, UBAC2, UBE2V2, ULK4, UNC13A, UNC13C, UNC5D, UNC79, UPF2, UPP1, UPRT, UQCRFS1, USP37, VARS2, VAV3, VPS50, VWA3B, WDFY3, WDTC1, WFDC11, XAF1, XKR4, YLPM1, ZBTB18, ZBTB7B, ZBTB7C, ZC3H15, ZFHX3, ZFYVE21, ZNF160, ZNF202, ZNF208, ZNF268, ZNF541, ZNF562, ZNF563, ZNF577, ZNF700, ZNF705A, ZNF729, ZNF827, ZNF99, ZPLD1, ZSCAN23, ZW10, ZZEF1

Column: 41467_2018_4530_MOESM8_ESM.xlsx-structural_variants-Unnamed_5
Caption: analysis of structural variants revealed break points in the AP-1 transcription factor FOS, in **5**  Supplementary Data 5
Genes (10): ANKH, BARD1, DOCK10, FOS, PARD3B, PLEKHM3, PRKG1, SCFD2, TSC22D1, YY1AP1

Column: 41467_2018_4530_MOESM8_ESM.xlsx-structural_variants-Unnamed_9
Caption: analysis of structural variants revealed break points in the AP-1 transcription factor FOS, in **5**  Supplementary Data 5
Genes (11): CEMIP, CHD2, COL5A2, COPS8, FOS, FOSB, NDUFA10, NHEJ1, PARD3B, PRKG1, SCFD2
